Paper: PMC4824560
Gene lists read by software from the paper's tables and supplementary files (Rummagene). Names were converted to human gene symbols, whatever the organism studied; row order is not kept.

Column: mto201523.nxml--Immune_response_information
Caption: their binding properties to 17 known TAA—each represented on an array by overlapping peptides (**Table 1**)  Analysis of patients’ sera by peptide array: identification of shared immune responsesaGeneBIRC5MMP11MYCHIST1H1CCCND1CCNB1METPRAMETERTTP53APOL1MAGEA1ERBB2MUC1CTAG1AMAGEA3WT1
Genes (17): MYC, ERBB2, WT1, BIRC5, TP53, MMP11, MET, APOL1, CCND1, MUC1, CTAG1A, H1-2, CCNB1, MAGEA3, MAGEA1, PRAME, TERT
